Source: Rummagene, which extracts columns of genes from supplementary tables. Genes are given as human symbols even where the study used another organism, and not in the table's order.

Genes (5): GAPDH HSPA1A IL10 IL6 TNF
Column: vaccines-09-00304.nxml--Gene
Caption: Mix kit (TAKARA, Tokyo, Japan), and cDNAs were amplified using the primers shown in **Table 1**  Primers used for qRT-PCRIFN-γHSP70TNF-aIL-6IL-10GAPDH

Paper: PMC8005184
